Paper: PMC3287935
Gene lists read by software from the paper's tables and supplementary files (Rummagene). Names were converted to human gene symbols, whatever the organism studied; row order is not kept.

Column: 1753-6561-5-S9-S93.nxml--Gene
Caption: computed the posterior probability of each gene being associated with the dichotomous outcome. Figure **1**  Characteristics of the 23 genes with a posterior probability equal to 1.0PIK3C2BGOLGB1CENPEPCLKCPLEKHG4BBAT2UTRNRELNTGANKRD15ERCC6TACC2SYTL2LRRK2POLEFREM2ALPK3VPS13CABCC6BAIAP3HEATR6KIAA0802BRWD1
Genes (23): ABCC6, ALPK3, BAIAP3, BRWD1, CDHR2, CENPE, ERCC6, FREM2, GOLGB1, HEATR6, KANK1, LRRK2, MTCL1, PIK3C2B, PLEKHG4B, POLE, PRRC2A, RELN, SYTL2, TACC2, TG, UTRN, VPS13C
